Paper: PMC6277527
Source: Rummagene, which extracts columns of genes from supplementary tables. Genes are given as human symbols even where the study used another organism, and not in the table's order.

Column: Table_2.DOCX-0-gene_short_name
Caption: 2A3. Furthermore, we found 569 DEGs (FDR < 0.1; Figures 2A4,A5 and Supplementary Table **S2**)  List of differentially expressed genes under M and nM states. A gene was categorized as differentially expressed with threshold of false-discovery rate (FDR) of < 0.1 and absolute log2 fold change > 0.1. Based on the expression patterns (beta condition value), differentially expressed genes were categorized as upregulated or downregulated in a particular physiological state (-ve condition value: downregulated; +ve condition value: upregulated candidate genes, as compared between M and nM states)  Click here for additional data file
Genes (90): TMEM200A, EIF2S1, PPARG, P2RY12, IMMT, SMARCE1, MTFR1, PACS1, RBM39, FIP1L1, ZNF76, ALG5, IDNK, CAP1, SUN1, TXNDC12, TIGAR, NONO, SLC2A6, F2, RNPS1, TTLL12, TMEM260, L3HYPDH, FHIT, PNISR, FKBP6, LSP1, RASSF7, DOLPP1, MIS12, ZC3H14, FES, ZNF503, FAHD1, F8, GREM2, TFAP4, IHH, DPYS, AAMP, DARS1, TSPAN8, HNRNPU, HAND2, CACNA1B, HSPE1, FKBP5, HNRNPA2B1, LMO2, RUVBL1, RIPK1, SRSF4, ARL6IP4, MAPT, TNRC6C, TRIM8, ALAS1, SULT1E1, CDX2, ALKBH3, NOP14, RAD51AP1, CCDC177, SLC67A1, BRPF3, COX19, SRSF1, GPATCH4, PSMD1, FLI1, RAC3, CCNB2, SRSF6, KPNB1, APPBP2, GALK2, LEAP2, MYEF2, EEF1A1, RNF7, CCT5, LGALSL, DCAF5, SLC27A4, HABP4, USP14, TMPRSS6, SEC13, ZDHHC5

Column: Table_2.DOCX-1-gene_short_name
Genes (319): LPIN1, PANK3, SLC35A5, LUZP1, PRKD3, PDPK1, SLC5A3, MIER3, LATS1, C1GALT1, HOXA5, TBC1D14, CNMD, CCDC102B, VCPIP1, ITPK1, ZCCHC24, TBC1D5, VPS13A, REST, MET, ZMIZ1, MDM2, AAR2, SLC39A6, MBP, SSH2, FGD6, KDM1B, PLEKHM3, TFDP2, BRF1, RPS6KA5, WWC2, KLF12, ZNF654, USP31, AFG1L, SEMA6D, MCF2L2, TGFBR1, TSTD2, DOP1B, HACD2, CCDC186, TTBK2, DGLUCY, DEPDC5, DCBLD2, TMTC1, DICER1, NFX1, THADA, RALGAPB, KAT6A, CCN2, PLXNB1, KIF13A, BBS9, UBR1, RAPH1, NFATC3, OSBPL8, BAG5, USP46, DAAM2, KDM7A, ARL15, GPATCH2, RCOR1, ACSL3, SNX29, G2E3, TOM1L2, PARD3B, APPL1, JMY, SYNM, ZDHHC8, CUL5, ZBTB41, SEL1L, PHLPP2, FOXO4, WWC3, CREBRF, PCBD2, HIPK3, APBB2, CYLD, MAN1A2, CPEB3, DENND1B, STAM, DENND4A, PLAG1, CLEC16A, KIF13B, FBXO32, DNAAF9, KDELR3, UNC119, CEP120, AHI1, FBXL18, LRRC8C, KMT2A, MIDEAS, FBXL4, CCNT2, SLC7A5, PIGU, PRKCE, BTBD7, ASPH, BTAF1, HYCC1, MBTD1, PIP5K1C, ZBTB11, PLXNC1, MTMR6, EGR1, CYFIP2, LRP6, NHSL1, SPOPL, TRAF6, BEND2, ACOT9, TESK2, CCDC149, MTMR10, ZBTB38, CPEB2, GFRA3, ABLIM1, EGFR, PLCB4, MARF1, BCL11B, CMTM4, LIMD1, SEMA3A, INSR, RSBN1, MGA, CPED1, PXDN, EPS15L1, TUBGCP6, CDK13, TTL, TMLHE, SKIL, CASD1, FHIP1A, WDFY3, ANKRD50, HCFC2, ARHGAP5, SUV39H2, TBC1D2B, STK3, SGCG, PHKA1, UBE3C, PHF20, RREB1, ZC3H12C, IFNGR1, NRXN1, ANKRD44, ANKFY1, XRN1, SLC10A7, AKAP11, HEATR5B, PIK3C2A, SEMA5A, REEP3, SECISBP2L, ZNF507, FAM117B, TTLL4, LDB3, ETNK1, MAPKBP1, ASPN, PHIP, JAK2, ATP13A3, SUPT7L, KAT6B, GAK, ATP8A1, ZNF407, MAN1A1, TPP2, TBC1D4, NCOA2, MEF2C, DCP1A, ZNF366, CERT1, STRN, KLF13, PRDM10, PGR, ASAP1, SGTB, ACAD10, GDA, BMPR1B, EHD4, SHROOM2, PARG, LETM1, ARMC9, CEP85L, AHR, CPEB4, RALGAPA1, MAST2, SETX, ANO5, LMTK2, ECPAS, TMTC2, SATB2, BICRAL, SYT13, FAM171A1, ITSN2, CYP7B1, FNIP1, HYCC2, CNST, SLMAP, GALNT2, DIAPH2, FLVCR1, ERCC6, ELAVL4, PDGFRB, MRTFB, VPS13B, DPY19L4, CHD9, ELOVL1, PPP2R5C, SIPA1L1, PREPL, CEP170B, SNX13, ENPP3, PIK3CA, PREX2, PLEKHG1, PLCXD2, FOXN3, KIAA0232, C2CD2L, DPP8, SIX4, LONRF2, CAPRIN2, QSER1, PTPRJ, PGAP1, KIF16B, HIPK1, NSD2, EFR3A, PKD1, SLC25A36, ADGRA1, ST6GALNAC3, SLC30A10, TMEM181, NKTR, SPAG9, WTIP, MOCOS, KDM5A, MXD4, DENND5B, LYST, PIKFYVE, LDLRAD3, TMEM168, SOX6, KCNQ5, TMOD2, PTPRB, AFF2, GPR156, KPNA5, RICTOR, CCNI, DENND4C, LAMA2, NFAT5, HEG1, NFXL1, MYO6, ADAMTS12, RNPEPL1, EXTL2, PLEKHA3, GK5, SAMTOR, TTC39B, TRAK2, PIK3R1, AKT3, CDYL2, DHX29, MAP3K7
